Paper: PMC11415837
Source: Rummagene, which extracts columns of genes from supplementary tables. Genes are given as human symbols even where the study used another organism, and not in the table's order.

Column: main.nxml-Table_2-CAR_Target
Genes (6): TNFRSF8, CD22, FOLH1, CD19, MUC1, TNFRSF17
